Paper: PMC9647052
Gene lists read by software from the paper's tables and supplementary files (Rummagene). Names were converted to human gene symbols, whatever the organism studied; row order is not kept.

Column: DataSheet_1.xlsx-Master-Gene_delivered
Caption: 255 trials. The process of data collection was summarized using a PRISMA flowchart ( **Supplementary Figure 1**)  Click here for additional data file
Genes (63): GBA1, TPP1, GALC, PDE6A, IDS, LPL, FLT1, NAGLU, ARSB, CNGA3, MT-ND4, SMN1, IL6R, RS1, SGSH, GAN, CEP290, CYP21A2, RPGR, FKRP, CNGB3, HMBS, GRN, GLA, GUCY2D, CFI, GLB1, GDNF, IGHMBP2, NGF, GAD1, DYSF, MERTK, PDE6B, AQP1, SGCG, ASPA, MFSD8, DDC, MTM1, CFTR, NTF3, TERT, LDLR, SERPINA1, IDUA, BDNF, CLN6, ATP7B, UGT1A1, RLBP1, OTC, GAA, SGCB, HTT, RPE65, B4GALNT2, PAH, ARSA, F8, CLN3, G6PC1, CLN5
